Paper: PMC4519886
Source: Rummagene, which extracts columns of genes from supplementary tables. Genes are given as human symbols even where the study used another organism, and not in the table's order.

Column: ijms-16-15031.nxml--Gene_Name
Caption: between 101.7 and 103.8 MB, which contains 24 genetic elements and 16 known genes (**Table 1**)  Candidate genes for eQTL of regulation of Col3a1 expression level in miceXPO4–CRIM1IFT88MSRB3ZFPM2CCDC144ACMTM8PHEXTLDC1GTPBP1GPCPD1LYZL4AKNAFAM98BMEGF10RP11-23B15.1
Genes (15): PHEX, AKNA, TSLIG3B, MSRB3, CMTM8, XPO4, MEAK7, ZFPM2, LYZL4, IFT88, GTPBP1, GPCPD1, CCDC144A, MEGF10, CRIM1
